Paper: PMC12128991
Gene lists read by software from the paper's tables and supplementary files (Rummagene). Names were converted to human gene symbols, whatever the organism studied; row order is not kept.

Column: jciinsight-10-188281-s181.pdf-0-gene
Genes (7): ARHGAP36, DSG1, UTP20, TET2, OPN4, BAZ1A, HGD

Column: jciinsight-10-188281-s181.pdf-2-Unnamed_2; jciinsight-10-188281-s181.pdf-3-Unnamed_2
Genes (64): METTL24, CWH43, ADAMTS1, ZNF800, MUC5AC, OR52B4, IRS4, CACNA1C, MAP3K3, KIF26B, GABRB3, TP53AIP1, KIF7, SLC7A6, RBPJ, CFAP65, NEBL, MCF2L, INTS5, NALCN, HERC2, C10orf95, RIMS1, ABCA7, TENM4, MANSC1, PRSS12, MT1H, DPY19L2, MROH2B, L3MBTL1, TEP1, FAM216A, SALL3, PGS1, ANKRD33, DNAI3, RYR3, NFKBIA, LRP1, REG1A, AKR1C4, KCNAB2, OPN4, CPSF2, TDRD10, ADAM7, CNTNAP4, STK17A, MUC16, ATP6V0A4, EFTUD2, POU4F3, ZBTB25, CHST9, TBPL2, F5, NECTIN1, CD247, SLC9A5, VPS41, HNRNPF, CNTN5, GDF11

Column: jciinsight-10-188281-s181.pdf-4-Unnamed_2; jciinsight-10-188281-s181.pdf-5-Unnamed_2
Genes (67): KCNAB2, OPN4, VWA3B, CYP2B6, ADCY8, SIDT1, IK, PTK7, CFAP65, GDF11, EXOSC4, NRIP1, VPS41, NFKBIA, CLRN2, TULP4, TENM4, CNTNAP4, ATP9B, CFI, ZNF536, NECTIN1, POU4F3, HADHA, GTPBP6, SLC9A5, ATP6V0A4, CWH43, ZNF800, SLC7A6, ADGRV1, PPP3CC, TTC21B, TNFAIP3, CPSF2, SLC12A5, LMTK3, PCK1, TBPL2, MANSC1, SGTA, MCF2L, HTATSF1, FCHO1, LRP1, KMT2B, TP53AIP1, FAM178B, RMDN2, VGLL1, COL4A3, HERC2, GNB3, GLP1R, CHST9, ROBO1, RYR3, CNTN5, F5, INTS5, USP42, TDRD10, STK17A, LRBA, DUOX1, CYC1, CD247

Column: jciinsight-10-188281-s181.pdf-6-Unnamed_2; jciinsight-10-188281-s181.pdf-7-Unnamed_2
Genes (65): TULP4, LRP1, STK17A, ATP9B, CWH43, LMTK3, MUC5AC, RBPJ, TBC1D13, COL4A3, HTATSF1, MAP3K3, PCK1, CLRN2, ELF4, ARHGDIA, OPN4, VWA3B, L3MBTL1, IL1RAPL2, CYP2B6, VARS2, ZNF800, ADAMTS1, KIF26B, LRRC34, KIAA1549L, MUC16, EXOSC4, CFI, IK, C9orf57, PIEZO2, ZNF446, RIMS1, VGLL1, MSC, ROBO1, MMP2, CFAP65, NRIP1, REG1A, SVEP1, RASD2, VPS41, IQCE, GABRB3, ADCY8, RMDN2, LRBA, ATP6V0A4, PPP3CC, HADHA, USP42, TMEM163, TAF7L, CYC1, POU4F3, CCNA1, MROH2B, PTK7, BCOR, NUDT16L1, SLC12A5, MANSC1

Column: jciinsight-10-188281-s181.pdf-8-Unnamed_2; jciinsight-10-188281-s181.pdf-9-Unnamed_2
Genes (65): LRRN2, RAPGEF6, PSMD2, MYH7, FGA, NHLRC3, ZHX2, NMU, PIEZO2, MTTP, OR2T6, MARCHF7, RAB6D, ZMYND12, KTN1, SORT1, EPPK1, IGFBP4, GCNT2, TSSC4, SLC28A1, TMEM132D, SMC4, JUP, TUBB2A, CLSTN2, ERICH1, KIAA1549L, FAM90A1, MPI, SEMA6C, EVPL, ALG13, NEUROD4, WDCP, ZNF776, CCNA1, RASIP1, SETD1B, FKBP8, SERPINE1, KCNAB3, OR10H1, GTPBP2, OR51L1, NBEAL2, PRAME, UBR1, CHD7, OAS2, ZNF587B, NCEH1, ACP7, B3GALT5, PPIF, CPA2, GINS1, KLF17, IRAK2, SSH1, ZNF665, NEDD4L, KCNA7, BPIFC, CXXC4

Column: jciinsight-10-188281-s181.pdf-10-Unnamed_2; jciinsight-10-188281-s181.pdf-11-Unnamed_2
Genes (59): PRAMEF17, U2AF1, SLC34A1, RAPGEF6, HMCN1, FNDC1, TAFA3, DNAJB4, ATE1, OR51E2, ZNRF4, GLB1L3, ATP10B, SMYD5, KIF18A, LRBA, PSMD2, NLRP2, KLRG2, ZHX2, DAGLA, LGALS9B, SERPINE1, GLYATL1, CEP70, HSPA5, KCNA5, PSMD13, CHRNA4, DDAH2, WDCP, OTOG, NHERF2, NEFM, NUP37, SORT1, CYP4B1, ZNF587B, NMU, C2, NUP205, ZNF665, CPA2, STAC, CDC14B, CAMKV, B3GALT5, ZNF564, GEMIN8, SH2D3C, UNC80, FAM193B, EFNA1, FPR2, DVL1, ARMH1, EPS15L1, MEN1, TMEM151A

Column: jciinsight-10-188281-s181.pdf-12-Unnamed_2; jciinsight-10-188281-s181.pdf-13-Unnamed_2
Genes (70): OBSL1, TTC39A, GIPC3, IFT70A, FGFR3, CSMD1, KDM5B, YES1, DNAH3, F11, EBF1, ZNF608, FA2H, DHX30, CCM2, LIMCH1, ARHGEF7, SUPT16H, SHISA2, TTN, KIF4A, SMC5, TBX4, KCNN4, ZNF738, RSL1D1, GPR68, HIPK1, PLAAT1, POFUT3, ACTR3C, SERPINB11, MYO18B, CHD3, ZBED8L, CLASRP, CADPS, A2M, LILRA1, LRP1, MYBL2, TBC1D16, BAMBI, ACVR1, ST3GAL2, ACOXL, USP32, C2CD2, LPL, KLHL7, NRXN1, MISO1, UBA6, SLIT1, DNTTIP2, TMEM220, PRSS8, SLC32A1, ITPRIPL2, DGKA, SPIRE2, IGF2BP2, UNC5A, RAD51AP1, ZNF280C, VWDE, GRK5, UNC50, ASPM, CAPN13

Column: jciinsight-10-188281-s181.pdf-14-Unnamed_2; jciinsight-10-188281-s181.pdf-15-Unnamed_2
Genes (62): PARP10, TANGO6, TMEM95, KDM5A, AMOTL2, ATG2A, UNC5B, MGAT5B, ZNF721, POFUT3, PRKAG2, RP1, FGD5, MYH4, GLRA2, LRIG1, PCDH20, BRWD3, TSPOAP1, ANKRD17, UTP20, ZNF326, RSL1D1, VWDE, ASIC3, SMARCA2, IL20RA, EYA4, MATCAP2, CRB1, MYH1, TFDP3, CHST5, SPATA31E1, ZFX, SLC32A1, BCAT2, AOAH, C2CD2, IGSF9, PWWP3B, CAPZA3, DIXDC1, GPR50, SLC34A2, OR1L8, AOC3, LRP1, DSG3, IGSF1, CRYBG3, MAGEC1, DSG1, MDN1, ZNF440, GRIN1, SHISA2, FBXL22, C16orf54, PDE7B, ZSCAN32, PLA2G15

Column: jciinsight-10-188281-s181.pdf-16-Unnamed_2; jciinsight-10-188281-s181.pdf-17-Unnamed_2
Genes (56): PIKFYVE, CFAP65, SALL3, FGG, RALGDS, TNPO2, TIMM50, MATCAP2, METTL25, CDX4, PKN2, MEGF8, ZNF584, CFAP61, CEP41, ROBO4, NLRP5, FASN, FBN3, ZNF804A, WDR13, ZNF648, MYH13, PTPRU, GPR50, PKHD1, RASGRP4, FAM81A, BAZ1A, TMEM175, NR4A2, SELP, PWP2, MTCL3, VWA5B2, SH2D7, DLGAP2, TP53BP1, ASB13, GDAP1, KHDC1L, ARFGEF3, ITGA5, L1CAM, ANKRD17, CR2, MDN1, ECHDC1, FLNA, VSIG4, GRIA3, OXSR1, AP3B2, MEI1, CASR, BCO2

Column: jciinsight-10-188281-s181.pdf-18-Unnamed_2; jciinsight-10-188281-s181.pdf-19-Unnamed_2
Genes (51): CIAPIN1, TMEM219, PRSS12, DNAH5, FRMPD4, STARD8, ROS1, NDUFA11, PTPRF, SPAG5, ARHGAP36, PSMD9, GDI1, C1orf74, TCF7L2, NPAP1, VIRMA, IGFN1, PXDNL, CTTNBP2, FAM120C, SMARCC2, DDX23, B4GAT1, S100A11, MUSK, KRT38, GPR37, NUAK1, ZNF829, SP8, ACOT12, FRMPD2, AKAP4, H3C7, CACNA1H, NFATC3, ANKEF1, IGSF9, TRIM65, SCN10A, KCNG2, GRK2, MMP26, HGD, TNPO2, IFNA16, RBKS, IGF2R, STPG2, AMER3

Column: jciinsight-10-188281-s181.pdf-42-Unnamed_2; jciinsight-10-188281-s181.pdf-43-Unnamed_2; jciinsight-10-188281-s182.xlsx-Figure_4A-gene
Genes (11): PPM1D, CTCF, DNMT3A, TP53, ASXL1, CUX1, NOTCH2, TET2, NRAS, SETD2, ETNK1

Column: jciinsight-10-188281-s182.xlsx-Figure_1D_1E-gene
Genes (452): MTTP, SEMA6C, NUDT16L1, NCEH1, PCDH20, ACVR1, JUP, L3MBTL1, SPIRE2, OR52B4, ROS1, B4GAT1, CRB1, BAZ1A, ALG13, PLAAT1, ECHDC1, TULP4, TBC1D16, ZFX, NECTIN1, CPA2, EBF1, OR51E2, TIMM50, GIPC3, STPG2, CFAP61, ZNF804A, RYR3, L1CAM, MUC16, FBN3, MEN1, MYH1, BRWD3, NLRP2, FNDC1, SMC4, PSMD13, GRK2, C10orf95, DNAH5, ADAM7, GRIN1, DPY19L2, DGKA, EXOSC4, CHD3, VIRMA, IQCE, CLRN2, KCNA7, HIPK1, ACP7, RASD2, UNC80, OXSR1, VSIG4, ZNF776, EFTUD2, A2M, LILRA1, IL20RA, REG1A, CEP70, ZNF446, DDAH2, CTTNBP2, FAM193B, TP53BP1, OAS2, SMC5, ZNF608, ARHGDIA, ROBO4, FGD5, KCNG2, HERC2, ATP10B, PTPRU, VWA5B2, NDUFA11, DIXDC1, ZNF587B, CNTN5, PRKAG2, SVEP1, PLA2G15, DNAI3, KDM5A, USP42, CDX4, TRIM65, KCNA5, HGD, SP8, GDI1, GDAP1, RAB6D, F5, GLP1R, OTOG, ZNF280C, SSH1, HMCN1, HADHA, CASR, TNPO2, C2CD2, SIDT1, B3GALT5, VWA3B, MGAT5B, MAGEC1, SUPT16H, GTPBP2, FCHO1, PSMD2, NALCN, MEI1, TMEM132D, WDCP, PKHD1, ZBTB25, OR2T6, SMARCC2, PIKFYVE, NR4A2, MUSK, PPIF, DNTTIP2, NUP37, MUC5AC, NBEAL2, PKN2, ZMYND12, ZBED8L, POFUT3, ARFGEF3, CAPN13, IGFBP4, RAD51AP1, SLC7A6, SALL3, ELF4, ZNF584, PWP2, PRAME, DDX23, OR51L1, GEMIN8, METTL25, GRK5, CLSTN2, CSMD1, PDE7B, PRSS12, ADCY8, TDRD10, IK, CFAP65, ATP6V0A4, CWH43, EPS15L1, LRRN2, CEP41, ZNF829, SHISA2, ACOXL, GINS1, IGF2BP2, ANKRD17, FRMPD4, CR2, OR10H1, ASB13, C1orf74, EFNA1, LIMCH1, KIF26B, GLYATL1, VWDE, NFKBIA, PRSS8, SPATA31E1, H3C7, TMEM220, FAM178B, GCNT2, RSL1D1, CACNA1H, GTPBP6, FKBP8, ANKRD33, GNB3, NRIP1, TAF7L, FRMPD2, LRP1, CYP4B1, FAM81A, DLGAP2, CAPZA3, SERPINB11, PTPRF, ASPM, RBKS, ZHX2, HNRNPF, CACNA1C, TMEM219, FBXL22, SPAG5, CHST5, ACOT12, MEGF8, KIF18A, IGF2R, STAC, UNC5A, KLHL7, HSPA5, GABRB3, ZNF665, MYH7, NHERF2, PIEZO2, CDC14B, ZSCAN32, EYA4, LRIG1, SLC12A5, RASIP1, FASN, GPR68, TTC39A, TMEM163, IRAK2, MATCAP2, MARCHF7, UBR1, AOAH, ZNF738, DAGLA, KTN1, TUBB2A, TNFAIP3, SMYD5, FAM216A, SGTA, KIF7, ITPRIPL2, DVL1, NLRP5, TSSC4, GPR37, RP1, GPR50, UNC5B, TTC21B, IL1RAPL2, POU4F3, CFI, KRT38, CXXC4, CYP2B6, ASIC3, RMDN2, SH2D7, MT1H, TAFA3, DNAJB4, ZNRF4, ARMH1, IGSF9, MMP2, KIAA1549L, TBX4, MDN1, FA2H, ZNF648, ZNF564, RALGDS, SLC28A1, MYO18B, MSC, NUP205, AP3B2, LRRC34, SH2D3C, DSG3, FAM90A1, PRAMEF17, CYC1, MYH13, TANGO6, PPP3CC, ZNF800, KMT2B, HTATSF1, MISO1, AKR1C4, CHD7, AKAP4, BCAT2, KCNAB2, ABCA7, MCF2L, IGSF1, TBPL2, KDM5B, VPS41, AMER3, FLNA, NEBL, MROH2B, MMP26, PSMD9, NFATC3, MAP3K3, OPN4, OBSL1, GLRA2, ATE1, KCNAB3, TFDP3, KCNN4, ACTR3C, IGFN1, CHST9, STARD8, ZNF326, GDF11, UNC50, ADGRV1, ATP9B, PGS1, FPR2, LRBA, IFNA16, TTN, ROBO1, CNTNAP4, NEFM, LPL, NMU, LGALS9B, TMEM175, USP32, TMEM95, AMOTL2, FAM120C, RBPJ, ZNF721, C16orf54, GLB1L3, ATG2A, FGFR3, SLC34A2, SORT1, IFT70A, SLC9A5, VARS2, STK17A, VGLL1, LMTK3, CHRNA4, S100A11, UBA6, KLF17, MYH4, RASGRP4, CAMKV, BCO2, ADAMTS1, ITGA5, NRXN1, F11, SELP, CCNA1, FGA, METTL24, PARP10, PCK1, MTCL3, NEUROD4, DUOX1, ARHGEF7, NHLRC3, BCOR, SERPINE1, MPI, CD247, C9orf57, ARHGAP36, CCM2, TP53AIP1, ST3GAL2, CIAPIN1, BPIFC, CRYBG3, U2AF1, ANKEF1, RIMS1, TBC1D13, NUAK1, MANSC1, GRIA3, SETD1B, NPAP1, EVPL, INTS5, PWWP3B, WDR13, COL4A3, NEDD4L, AOC3, EPPK1, IRS4, SLIT1, PXDNL, C2, ERICH1, TEP1, KHDC1L, YES1, TENM4, TSPOAP1, ZNF440, KLRG2, CLASRP, FGG, SLC32A1, BAMBI, DHX30, SCN10A, DNAH3, PTK7, OR1L8, KIF4A, RAPGEF6, SLC34A1, DSG1, TMEM151A, ZNF536, CADPS, MYBL2, SMARCA2, CPSF2, UTP20, TCF7L2

Column: jciinsight-10-188281-s182.xlsx-Figure_1G-gene
Genes (454): NALCN, CHST5, IRAK2, TMEM132D, GRIN1, VPS41, CAPZA3, NEBL, ZSCAN32, PLAAT1, PPP3CC, JUP, ZBTB25, ZNF648, ZNF738, SIDT1, PARP10, RSL1D1, PDE7B, TTC21B, TBC1D13, PRAMEF17, ERICH1, KCNAB2, ZNF584, ZNF326, ACOXL, ROBO1, GDF11, SUPT16H, CDC14B, MAP3K3, TSSC4, MISO1, CWH43, GNB3, LIMCH1, SH2D7, GPR68, FBN3, OR51L1, TBPL2, ATE1, RASIP1, ANKRD33, FPR2, EFNA1, LRRN2, MUC16, GINS1, BRWD3, RAPGEF6, MUC5AC, C16orf54, CLSTN2, CRB1, SGTA, ACTR3C, KDM5B, SMC4, ZNF280C, PRSS8, KIF26B, RYR3, KIF4A, GPR50, MT1H, MEI1, UBA6, BAZ1A, PCDHA1, ZNRF4, KCNA5, MMP26, AMER3, BPIFC, NCEH1, ZNF536, MROH2B, STAC, SORT1, A2M, RMDN2, GIPC3, IFNA16, DNAH5, CLASRP, TUBB2A, PCK1, GLYATL1, DNTTIP2, CASR, KMT2B, IL20RA, PWWP3B, CPA2, FASN, USP42, TBX4, RAB6D, GTPBP2, LRBA, U2AF1, C2, FLNA, CTTNBP2, NLRP5, NPAP1, AKAP4, ITPRIPL2, ADGRV1, VWDE, LGALS9B, GRK2, HTATSF1, OR10H1, PIKFYVE, GLRA2, ASIC3, NEFM, PCDH20, IGSF1, MSC, OR51E2, S100A11, TMEM151A, CLRN2, AKR1C4, NUAK1, MTCL3, MEN1, UNC5B, H3C7, ALG13, CD247, CACNA1C, TP53BP1, SPAG5, SCN10A, NLRP2, GABRB3, ADCY8, MPI, KHDC1L, B3GALT5, METTL24, ATP9B, NRIP1, TMEM219, HADHA, CSMD1, KLHL7, MMP2, CDX4, NUDT16L1, PSMD13, MAGEC1, DNAH3, SLIT1, IGFBP4, ACOT12, STPG2, CAMKV, TCF7L2, OAS2, FAM216A, ADAMTS1, CHD3, ARMH1, NR4A2, PTPRU, ATP6V0A4, ZNF446, BCAT2, ACP7, DDAH2, BCOR, CFAP65, ACVR1, LILRA1, GCNT2, TRIM65, SH2D3C, CNTN5, ZNF776, PTK7, SMARCC2, SPATA31E1, SMYD5, LRP1, EPS15L1, REG1A, TNPO2, RP1, OXSR1, RBPJ, SMARCA2, DNAI3, ADAM7, FCHO1, EPPK1, ARHGAP36, PKN2, PIEZO2, ITGA5, KLRG2, TTN, CRYBG3, FAM193B, CIAPIN1, COL4A3, DNAJB4, MYBL2, HNRNPF, IGSF9, NEDD4L, MYH7, RASD2, FRMPD4, LPL, MEGF8, CNTNAP4, ARFGEF3, HGD, UNC50, ZMYND12, ARHGEF7, RASGRP4, EYA4, PRAME, SPIRE2, PSMD9, ZNF608, KIF7, MDN1, KDM5A, STK17A, NMU, KLF17, UNC80, EVPL, TULP4, HERC2, SVEP1, TDRD10, DUOX1, PRKAG2, DVL1, OBSL1, IQCE, CXXC4, MYH1, KCNAB3, FGA, NEUROD4, C10orf95, MANSC1, TANGO6, CHST9, TMEM175, NFKBIA, DGKA, OPN4, FAM178B, ELF4, HSPA5, SLC12A5, GLP1R, MYO18B, FAM81A, MTTP, FA2H, CCNA1, CR2, EBF1, CCM2, CADPS, ZNF440, CHRNA4, SALL3, UNC5A, TIMM50, TAFA3, IRS4, DDX23, INTS5, TMEM163, SERPINB11, ROS1, ZFX, FNDC1, TFDP3, LRRC34, ZNF587B, GTPBP6, FRMPD2, NUP205, MARCHF7, AMOTL2, TNFAIP3, TMEM220, RALGDS, UTP20, SLC7A6, B4GAT1, EXOSC4, PRSS12, BAMBI, PKHD1, AOC3, ZNF800, MATCAP2, ASPM, NECTIN1, RIMS1, TAF7L, GRIA3, TBC1D16, IGF2R, CEP70, FGG, HIPK1, NUP37, SLC34A2, MYH13, ANKEF1, TSPOAP1, PPIF, PXDNL, PTPRF, ZNF564, VSIG4, ASB13, ST3GAL2, NHERF2, METTL25, OTOG, OR52B4, LRIG1, PCDHGA1, SLC32A1, C2CD2, FGD5, NHLRC3, CFAP61, ECHDC1, VIRMA, C9orf57, SHISA2, MUSK, CYC1, DPY19L2, POFUT3, NRXN1, NDUFA11, KIF18A, USP32, C1orf74, IK, WDR13, ARHGDIA, EFTUD2, TTC39A, SLC28A1, VGLL1, PGS1, ABCA7, STARD8, TENM4, IFT70A, AOAH, CYP4B1, LMTK3, L3MBTL1, FKBP8, ZBED8L, DAGLA, ZNF665, NFATC3, ATG2A, MGAT5B, ROBO4, VARS2, KCNA7, CPSF2, GDAP1, PWP2, SELP, DSG3, SETD1B, MCF2L, KCNN4, F5, FAM90A1, ZHX2, DLGAP2, YES1, CYP2B6, VWA5B2, SERPINE1, ATP10B, KRT38, SEMA6C, AP3B2, GPR37, TP53AIP1, F11, OR1L8, GDI1, ZNF829, IGF2BP2, WDCP, SMC5, DIXDC1, DHX30, ZNF804A, SLC34A1, POU4F3, RBKS, IL1RAPL2, HMCN1, SSH1, NBEAL2, PSMD2, CACNA1H, SLC9A5, KTN1, GRK5, CAPN13, UBR1, TMEM95, MYH4, GEMIN8, DSG1, PLA2G15, OR2T6, SP8, KIAA1549L, FGFR3, GLB1L3, ANKRD17, RAD51AP1, CHD7, BCO2, CEP41, KCNG2, VWA3B, ZNF721, CFI, FBXL22, TEP1, IGFN1, L1CAM, FAM120C

Column: jciinsight-10-188281-s182.xlsx-Figure_1H-mutation; jciinsight-10-188281-s182.xlsx-supplementary_fig_S2-mutation
Genes (6): ARHGAP36, BAZ1A, UTP20, OPN4, HGD, DSG1

Column: jciinsight-10-188281-s182.xlsx-Figure_3D-gene
Genes (28): JUP, FLNA, OBSL1, DSG1, MYH4, ARHGEF7, MMP2, KCNA5, KIF18A, NEBL, DSG3, CACNA1C, RMDN2, TTN, PKHD1, CDC14B, FBXL22, MYH1, IGFN1, MYH13, SLC34A1, TUBB3, SPAG5, MYBL2, ASPM, TUBB2A, EVPL, IK
